Gene lists read by software from the paper's tables and supplementary files (Rummagene). Names were converted to human gene symbols, whatever the organism studied; row order is not kept.

Genes (5): C2, C3, C4A, C6, C7
Column: v1.xml-Table_6-Diagnostic

Paper: PMC13509895
